Paper: PMC11633528
Gene lists read by software from the paper's tables and supplementary files (Rummagene). Names were converted to human gene symbols, whatever the organism studied; row order is not kept.

Column: ADVS-11-2407012-s001.pdf-1-Gene_names
Genes (26): PABPN1, NSUN2, LARP1, CANX, RPL15, TES, EIF2S1, DDX18, HNRNPA0, PPIB, RPN1, PDIA3, PCBP1, ACTN4, ELAVL1, EEF2, HNRNPR, PURB, H1-5, LRPPRC, PA2G4, ZC3HAV1, GNL3, YWHAG, RPL14, YBX1

Column: ADVS-11-2407012-s001.pdf-2-RPS28
Genes (10): XRN2, EIF2S3B, EIF2S2, IGF2BP1, RTCB, SND1, EWSR1, RPL9, RPS15, TARDBP

Column: ADVS-11-2407012-s001.pdf-56-HCP5-132aa
Genes (5): GAPDH, GPX4, NOX1, MT-CO2, FTH1
